Paper: PMC2064371
Gene lists read by software from the paper's tables and supplementary files (Rummagene). Names were converted to human gene symbols, whatever the organism studied; row order is not kept.

Column: jcb1771133.nxml--Rab_GAP
Caption: predicted GAPs showed catalytic activity–dependent effects on Shiga toxin trafficking to the Golgi apparatus (**Table I**)  Effects of human TBC domain–containing proteins on Shiga toxin transportEVI-5RN-tre (USP6NL)RabGAP-5 (RUTBC3)TBC1D10ATBC1D10BTBC1D10CTBC1D11 (GAPCenA)TBC1D14TBC1D17TBC1D22ATBC1D22B
Genes (10): EVI5 RABGAP1 SGSM3 TBC1D10A TBC1D10B TBC1D10C TBC1D14 TBC1D17 TBC1D22A TBC1D22B
